Paper: PMC11565798
Source: Rummagene, which extracts columns of genes from supplementary tables. Genes are given as human symbols even where the study used another organism, and not in the table's order.

Column: media-1.pdf-17-Unnamed_0
Genes (9): ABCE1, CEP250, EDEM2, HHIP, KCTD17, PLAG1, RBMXL2, SRRM3, ZBTB38

Column: media-1.pdf-17-Unnamed_1
Genes (12): ABCE1, ACAN, CEP250, EDEM2, GDF5, HHIP, KCTD17, PLAG1, RBMXL2, SRRM3, UQCC1, ZBTB38
